Paper: PMC8503750
Source: Rummagene, which extracts columns of genes from supplementary tables. Genes are given as human symbols even where the study used another organism, and not in the table's order.

Column: Supplementary_Data2.xlsx-all_protein-Unnamed_1
Caption: the total number of identified proteins was 1,762 (unique peptides ≥2, protein FDR ≤0.01; **Table SII**)  Supporting Data
Genes (1353): A1BG, A2M, AARS1, ABCF1, ABHD10, ABHD14B, ABI3BP, ACAA1, ACAT1, ACBD3, ACE, ACIN1, ACLY, ACO1, ACO2, ACOT13, ACOT9, ACP2, ACP5, ACSL4, ACTA2, ACTB, ACTC1, ACTN1, ACTN4, ACTR1A, ACTR2, ACTR3, ADAM10, ADD1, ADD3, ADGRG3, ADH1B, ADRM1, ADSS2, AEBP1, AFM, AGRN, AHCY, AHNAK, AIFM1, AIMP1, AIMP2, AK1, AK2, AK3, AKR1A1, AKR1B1, AKR1C3, AKR7A2, ALAD, ALB, ALDH16A1, ALDH18A1, ALDH1A1, ALDH2, ALDH7A1, ALDOA, ALOX5, ALPL, ALYREF, AMBP, AMPD3, ANGPTL2, ANK1, ANKFY1, ANP32B, ANP32E, ANXA1, ANXA2, ANXA3, ANXA4, ANXA5, AOC3, AP2A1, AP2A2, AP2B1, AP3B1, APAF1, APBB1IP, APCS, APEH, APEX1, APMAP, APOA1, APOA2, APOA4, APOB, APOC1, APOC3, APOD, APOE, APOL1, APOM, APPL1, APRT, ARAP1, ARCN1, ARF1, ARF4, ARF6, ARG1, ARHGAP1, ARHGAP4, ARHGAP9, ARHGDIA, ARHGDIB, ARHGEF1, ARHGEF2, ARHGEF6, ARL8B, ARPC1A, ARPC1B, ARPC2, ARPC4-TTLL3, ARPC5, ASAH1, ASPH, ASPN, ATAD3A, ATG3, ATL3, ATP13A1, ATP1A1, ATP1B3, ATP2A2, ATP2A3, ATP5F1A, ATP5F1B, ATP5F1C, ATP5F1D, ATP5MG, ATP5PD, ATP5PF, ATP5PO, ATP6V1A, ATP6V1E1, AZU1, BANF1, BASP1, BCAP31, BIN1, BLVRB, BPGM, BPI, BRI3BP, BSG, BST1, BTF3L4, BUB3, C1QA, C1QB, C1QBP, C1QC, C1R, C3, C4A, C4B, C4BPB, C5, C5AR1, C8A, C8B, C8G, C9, CA1, CA2, CAD, CALM2, CALML3, CALR, CALU, CAMK2D, CAMP, CANX, CAPN1, CAPNS1, CAPRIN1, CAPZA2, CARM1, CAT, CAV1, CAVIN1, CAVIN3, CBR1, CBX3, CBX5, CCDC47, CCDC80, CCDC88B, CCT2, CCT5, CCT6A, CCT8, CD109, CD163, CD44, CD47, CD55, CD5L, CD81, CD9, CDA, CDC37, CEACAM1, CEACAM6, CEACAM8, CFHR1, CFHR2, CFL1, CFP, CHCHD3, CHI3L1, CHIT1, CIAO1, CILP, CIRBP, CKAP4, CLC, CLEC12A, CLIC1, CLIC4, CLTA, CLTB, CLTC, CMA1, CNBP, CNDP2, CNN1, CNN2, CNN3, CNOT1, CNOT12, CNP, COASY, COL12A1, COL14A1, COL15A1, COL18A1, COL1A1, COL1A2, COL3A1, COL4A1, COL4A2, COL4A3, COL5A2, COL5A3, COL6A1, COL6A3, COL7A1, COLGALT1, COPA, COPB1, COPB2, COPE, COPG1, COPS4, CORO1A, CORO1B, CORO7-PAM16, COX4I1, COX5A, COX6B1, COX6C, COXFA4, CP, CPB2, CPN1, CPN2, CPNE1, CPNE3, CPPED1, CPSF6, CPXM1, CR1, CRABP2, CRIP1, CRIP2, CRISP3, CRISPLD2, CRKL, CRLF3, CRP, CRYAB, CS, CSDE1, CSE1L, CSNK2A1, CSPG4, CSRP2, CSTA, CSTB, CTBP1, CTHRC1, CTNNA1, CTNNB1, CTNND1, CTSA, CTSB, CTSC, CTSD, CTSG, CTSS, CYB5A, CYB5R1, CYB5R3, CYBA, CYBB, CYC1, CYP4F3, CYRIB, DAD1, DARS1, DAZAP1, DBI, DBN1, DBNL, DCN, DCPS, DCTN1, DDAH2, DDB1, DDI2, DDOST, DDRGK1, DDT, DDX1, DDX21, DDX3X, DDX46, DDX5, DDX6, DECR1, DEFA1, DEK, DHRS7, DHX15, DHX9, DIAPH1, DKC1, DLAT, DLD, DLST, DNAJA1, DNAJA2, DNAJB11, DNAJC13, DNAJC3, DNM1L, DNM2, DOCK2, DOK3, DPP3, DPP4, DPT, DPYSL2, DSC1, DSG1, DSP, DSTN, DUSP3, DYNC1H1, DYNC1I2, DYNC1LI2, DYNLL1, DYNLT1, DYSF, ECH1, ECHDC1, ECHS1, EEA1, EEF1B2, EEF1D, EEF1G, EEF2, EFEMP1, EFHD2, EHD1, EHD2, EIF1, EIF1AY, EIF2S1, EIF2S2, EIF2S3, EIF3B, EIF3CL, EIF3D, EIF3E, EIF3F, EIF3G, EIF3L, EIF4A3, EIF4E, EIF4G1, EIF5, EIF5A, EIF6, ELANE, ELAVL1, ELMO1, EMC1, EMD, EMILIN1, EMILIN2, ENAH, ENO1, ENPEP, EPB41, EPB41L2, EPB41L3, EPB42, EPHX1, EPRS1, EPS15L1, EPX, ERAP1, ERGIC1, ERH, ERLIN2, ERO1A, ERP29, ESD, ESYT1, ETFA, ETFB, ETHE1, EWSR1, F10, F12, F13A1, F13B, F2, F5, F9, FABP4, FABP5, FAM114A1, FAM3C, FARSB, FASN, FBL, FBLIM1, FBLN1, FBLN5, FBP1, FCER1G, FCGR2A, FCGR3A, FCN1, FEN1, FERMT2, FERMT3, FETUB, FGA, FGB, FGG, FGL2, FGR, FH, FHL2, FHL3, FIS1, FKBP10, FKBP15, FKBP1A, FKBP3, FKBP7, FKBP9, FLII, FLNA, FLNB, FLNC, FLOT1, FLOT2, FMNL1, FMOD, FN1, FSCN1, FTH1, FTL, GAA, GAPDH, GBF1, GBP2, GC, GCA, GCLM, GCN1, GDI1, GFUS, GGT5, GLG1, GLIPR2, GLO1, GLRX, GLUD1, GLUL, GMFG, GMIP, GNA13, GNAI2, GNAI3, GNAQ, GNAS, GNB1, GNB4, GNG5, GOLGB1, GOLIM4, GORASP2, GOT2, GPI, GPX1, GPX3, GRB2, GRHPR, GRN, GSS, GSTK1, GSTP1, GYS1, H1-3, H1-5, H2AC6, H2AZ1, H3-3B, H4C13, H6PD, HABP2, HADHA, HADHB, HAGH, HARS1, HBB, HBD, HCK, HDLBP, HEBP1, HEBP2, HEXB, HINT1, HK3, HLA-A, HLA-B, HLA-DPA1, HLA-DPB1, HLA-DQB1, HLA-DRB1, HM13, HMGB1, HMGB2, HNRNPA0, HNRNPA1, HNRNPA2B1, HNRNPA3, HNRNPD, HNRNPDL, HNRNPF, HNRNPH1, HNRNPH2, HNRNPH3, HNRNPM, HNRNPR, HNRNPU, HNRNPUL2, HOOK3, HP, HP1BP3, HPCAL1, HPR, HPX, HRNR, HSD17B10, HSD17B11, HSD17B4, HSDL2, HSP90AA1, HSP90AB1, HSP90B1, HSPA1B, HSPA5, HSPA8, HSPB1, HSPD1, HSPG2, HSPH1, HTRA1, ICAM1, ICAM3, IDH2, IDH3A, IFI16, IGF2R, IGFBP4, IGFBP7, IGK, IGL, IKBIP, IL16, ILF2, ILK, IMMT, INPP5D, IPO5, IPO7, IQGAP2, ISLR, ITGA1, ITGA2B, ITGA5, ITGA6, ITGAL, ITGAM, ITGAV, ITGB1, ITGB2, ITGB3, ITIH2, ITIH3, ITIH4, ITPR2, JCHAIN, JUP, KANK2, KARS1, KHSRP, KLKB1, KNG1, KRT1, KRT10, KRT14, KRT16, KRT17, KRT2, KRT5, KRT6A, KRT6B, KRT7, KRT9, KTN1, KYNU, LAMA4, LAMA5, LAMB1, LAMB2, LAMC1, LAMP1, LAMP2, LAMTOR1, LAP3, LASP1, LBP, LBR, LCN2, LCP1, LDHA, LDHB, LEMD2, LGALS3BP, LGALS7, LIMS1, LMAN2, LMCD1, LMNA, LMNB1, LMNB2, LNPK, LOC102724971, LOX, LOXL2, LPA, LPCAT2, LPP, LRG1, LRP1, LRPPRC, LRRC47, LRRC59, LRRFIP1, LSM2, LSM7, LTBP1, LTF, LUC7L2, LXN, LYN, LYZ, M6PR, MACF1, MACROH2A1, MAGT1, MANF, MAP1B, MAP4, MAPK14, MAPRE1, MARCKS, MAT2A, MATR3, MBNL1, MBOAT7, MCEMP1, MCM3, MCU, MDH1, MDH2, ME2, MFAP2, MFAP4, MFGE8, MGAM, MICAL1, MLEC, MME, MMP1, MMP2, MMP3, MMP9, MMRN1, MMRN2, MOGS, MPO, MPP1, MRC1, MRC2, MSN, MSRA, MT-CO2, MT2A, MTAP, MTCH2, MTDH, MTPN, MVP, MX1, MXRA5, MYDGF, MYH10, MYH11, MYH9, MYL12A, MYL6, MYLK, MYO18A, MYO1B, MYO1C, MYO1D, MYO1F, MYO1G, MYOF, MZB1, NACA, NAGA, NAMPT, NANS, NAP1L1, NAPA, NAPRT, NARS1, NASP, NBEAL2, NCEH1, NCF1, NCF4, NCLN, NCSTN, NDUFA10, NDUFA5, NDUFA7, NDUFA8, NDUFB9, NDUFS1, NDUFS2, NDUFS7, NDUFS8, NDUFV1, NDUFV2, NES, NFKB1, NIBAN1, NIBAN2, NID2, NIPSNAP3A, NIT2, NLRC4, NME1-NME2, NNMT, NNT, NONO, NOP58, NPC2, NPEPPS, NPM1, NPTN, NRP1, NT5DC2, NUCB2, NUCLEOLIN, NUDT21, NUDT5, NUMA1, NUP133, NUP155, NUP88, OAT, OGDH, OLA1, OLFM4, OLFML3, ORM1, ORM2, OXSR1, P3H1, P3H3, P4HA1, P4HB, PA2G4, PABPC1, PACSIN2, PADI2, PADI4, PAFAH1B1, PAFAH1B2, PAICS, PAK2, PALLD, PARK7, PARP1, PARP4, PARVA, PCBP1, PCMT1, PCNA, PCOLCE, PCYOX1, PCYT1A, PDAP1, PDCD5, PDCD6, PDCD6IP, PDHA1, PDIA3, PDIA4, PDIA5, PDLIM1, PDLIM4, PDLIM5, PDLIM7, PDS5B, PDXK, PEBP1, PECAM1, PEDS1-UBE2V1, PEPD, PF4, PFAS, PFDN2, PFDN4, PFDN6, PFKL, PFKP, PFN1, PGD, PGK1, PGLS, PGLYRP1, PGLYRP2, PGM1, PGM2, PGRMC1, PGRMC2, PHB1, PHB2, PHF5A, PHGDH, PICALM, PIP4K2A, PKM, PKN1, PKP1, PLA2G2A, PLBD1, PLCG2, PLD3, PLEC, PLEK, PLEKHO2, PLG, PLIN1, PLIN2, PLIN3, PLIN4, PLOD1, PLOD2, PLS3, PLVAP, PML, PODN, POGLUT3, PON1, POSTN, POTEF, PPA1, PPA2, PPBP, PPIB, PPM1F, PPP1CA, PPP1CB, PPP2CA, PPP3CA, PPT1, PRCP, PRDX1, PRDX2, PRDX3, PRDX4, PRDX5, PRDX6, PRELP, PRG2, PRG3, PRKACA, PRKAR1A, PRKCB, PRKCD, PRKDC, PRMT1, PROS1, PRPF19, PRPF40A, PRPF8, PRPS1, PRRC1, PRTN3, PSMA1, PSMA2, PSMA3, PSMA4, PSMA6, PSMA7, PSMB1, PSMB10, PSMB2, PSMB3, PSMB5, PSMB6, PSMC2, PSMC3, PSMC4, PSMC6, PSMD1, PSMD10, PSMD11, PSMD12, PSMD14, PSMD2, PSMD3, PSMD4, PSMD6, PSME1, PSME2, PTBP1, PTGES3, PTGFRN, PTGIS, PTK7, PTPN6, PTPRC, PTPRJ, PTX3, PUF60, PXDN, PXN, PYGL, QKI, QPCT, QSOX1, RAB10, RAB11B, RAB14, RAB18, RAB1A, RAB1B, RAB21, RAB27A, RAB2A, RAB35, RAB3D, RAB5B, RAB5C, RAB6A, RAB7A, RAB8A, RAB8B, RAC1, RAC2, RACK1, RAD23B, RALA, RALY, RAN, RANBP1, RANGAP1, RAP1A, RAP1B, RAP2B, RARS1, RBBP7, RBM14, RBM25, RBM3, RBM8A, RBMX, RBP4, RCC1, RCC2, RCN1, RCN3, RDX, RECQL, RETN, RHOA, RHOG, RHOT2, RNASE2, RNASE3, RNH1, RNPEP, RPA1, RPL10, RPL10A, RPL11, RPL13, RPL13A, RPL15, RPL17-C18orf32, RPL18, RPL18A, RPL19, RPL23, RPL23A, RPL24, RPL26, RPL27A, RPL28, RPL29, RPL3, RPL30, RPL32, RPL35A, RPL38, RPL5, RPL7, RPL7A, RPL8, RPLP2, RPN1, RPS11, RPS12, RPS13, RPS14, RPS15A, RPS16, RPS18, RPS2, RPS20, RPS21, RPS24, RPS25, RPS26, RPS27, RPS27A, RPS28, RPS3, RPS3A, RPS4X, RPS4Y1, RPS5, RPS6, RPS7, RPS8, RPS9, RPSA, RRAS, RRBP1, RSU1, RTCB, RTN3, RTN4, RTRAF, RUVBL2, S100A10, S100A11, S100A12, S100A13, S100A16, S100A2, S100A4, S100A6, S100A7, S100A8, S100A9, S100P, SAA1, SAA2-SAA4, SAMHD1, SAR1A, SBSPON, SCAMP3, SCARB2, SCCPDH, SCYL1, SDHA, SDHB, SEC11A, SEC13, SEC22B, SEC23A, SEC23B, SEC24A, SEC24C, SEC31A, SEC61A1, SEC61B, SEC62, SEH1L, SEL1L, SELENBP1, SELENOF, SERBP1, SERPINA1, SERPINA7, SERPINB1, SERPINB9, SERPINC1, SERPIND1, SERPINE2, SERPINF1, SERPINF2, SERPINH1, SETSIP, SF1, SF3A1, SF3B1, SF3B2, SF3B6, SFN, SFXN1, SGTA, SH3BGRL, SH3BGRL3, SH3GL1, SH3GLB1, SH3KBP1, SH3PXD2B, SHMT2, SIRPA, SKP1, SLC25A11, SLC25A3, SLC25A5, SLC35A4, SLC3A2, SLC44A2, SLC4A1, SLK, SMCHD1, SMU1, SNAP23, SNCA, SNRNP200, SNRNP70, SNRPB, SNRPD1, SNRPD2, SNRPD3, SNTB2, SNU13, SNX27, SNX3, SNX6, SOD1, SOD2, SOD3, SORBS1, SPARC, SPARCL1, SPCS2, SPCS3, SPON1, SPTA1, SPTAN1, SPTBN1, SPTLC1, SRI, SRM, SRP68, SRP72, SRP9, SRPRB, SRPX2, SRSF1, SRSF11, SRSF3, SRSF7, SSB, SSBP1, SSR1, SSR4, SSRP1, ST13, STAT1, STAT3, STING1, STOM, STOML2, STRAP, STT3A, STX11, STX12, STX7, SUCLG1, SUCLG2, SUMF2, SUMO2, SUPT16H, SURF4, SUSD2, SWAP70, SYNCRIP, SYNJ2BP-COX16, TAGLN, TAGLN2, TALDO1, TAPBP, TARDBP, TBCA, TBCB, TCIRG1, TCN1, TCP1, TGFB1I1, TGFBI, TGM2, TGOLN2, THBS1, THBS2, THEMIS2, THY1, TIMM9, TIMP2, TINAGL1, TJP1, TKT, TLN1, TLN2, TMED7, TMED9, TMEM119, TMEM214, TMEM43, TMPO, TMSB10, TMSB4X, TMT1A, TMX1, TNC, TNPO1, TNS1, TNXB, TOMM22, TOMM70, TOP2B, TOR1AIP1, TPD52L2, TPI1, TPM1, TPM2, TPM3, TPM4, TPP1, TPR, TPSB2, TPT1, TRAP1, TRIM25, TRIM28, TRIM29, TSN, TUBA1C, TUBA4A, TUBB1, TUBB2A, TUBB4A, TUBB6, TUFM, TWF2, TXN, TXNDC5, TXNRD1, U2AF2, UBA1, UBAP2L, UBE2L3, UBE2M, UBE2N, UFC1, UFL1, UFM1, UGDH, UGGT1, UNC13D, UPF1, UQCRC1, UQCRC2, UQCRH, USO1, UTRN, VAMP8, VAPA, VASP, VAT1, VCAN, VCL, VCP, VDAC1, VDAC2, VDAC3, VIM, VNN2, VPS26B, VPS29, VPS35, VPS4B, VTN, VWA1, WARS1, WBP2, WDR1, WDR5, XPO1, XPO7, XRCC5, XRCC6, YARS1, YBX1, YWHAB, YWHAG, YWHAH, YWHAQ, YWHAZ, ZYX
